Paper: PMC9096610
Gene lists read by software from the paper's tables and supplementary files (Rummagene). Names were converted to human gene symbols, whatever the organism studied; row order is not kept.

Column: fmicb-13-889835.nxml--Receptors
Caption: selective autophagy to minimize host antiviral responses (Viret et al., 2021; Figure 2 and **Table 2**)  Viruses target autophagy receptors to enhance the replication of themselfp62NDP52NBR1NIXIAV PB1-F2HPIV3 Matrix proteinTBC1D5–NCOA4FAM134B
Genes (23): AMBRA1, PNPLA8, PHB2, RTN3, FKBP8, SHISA5, PNPLA2, OPTN, TAX1BP1, BNIP3, ATL3, NCOA4, CALCOCO2, PNPLA5, NBR1, BCL2L13, TEX264, RETREG1, FUNDC1, CCPG1, TOLLIP, PNPLA3, BNIP3L

Column: fmicb-13-889835.nxml--Receptor_s
Genes (6): BNIP3L, RETREG1, NBR1, TBC1D5, CALCOCO2, NCOA4
